Gene lists read by software from the paper's tables and supplementary files (Rummagene). Names were converted to human gene symbols, whatever the organism studied; row order is not kept.

Genes (5): ACTA2 ACTB ELN MYH11 TAGLN
Column: v1.xml-Table_1-Gene

Paper: PMC7339826
